Paper: PMC7210073
Gene lists read by software from the paper's tables and supplementary files (Rummagene). Names were converted to human gene symbols, whatever the organism studied; row order is not kept.

Column: NIHMS1575446-supplement-1.docx-0-Targets
Caption: for the up-regulation of PD-L1, but not depletion of class II (HDAC4 and 6, **Supp. Fig. 1A**)
Genes (5): BRD4, EHMT2, EZH2, KDM1A, SIRT6
